Paper: PMC10360309 (part 1 of 2)
Gene lists read by software from the paper's tables and supplementary files (Rummagene). Names were converted to human gene symbols, whatever the organism studied; row order is not kept.

Column: 13073_2023_1208_MOESM1_ESM.pdf-3-IFI6
Caption: As described previously [**1**]  Additional file 1: Fig. S1. Information of the patient cohorts and healthy controls used for metatranscriptome analysis. Fig. S2. Comparative transcriptome analysis of KR-Patients and RG-Patients. Fig. S3. Significant pathways identified for DE genes of KR-patients and RG-patients. Fig. S4. Comparison of COVID-19 patient nasopharyngeal transcriptome with BALF transcriptome data. Fig. S5. Schematic of Ha-CoV-2 VLPs and experiment design. Fig. S6. Transcriptome profiling of cells incubated with SARS-CoV-2 virus-like particles (VLP). Fig. S7. Transcriptome analysis of N-KR mutant and N-wildtype HEK293T transfected cells. Fig. S8. Data independent acquisition (DIA) mass spectrometry from VLP incubated cells. Fig. S9. Selected interferon and immune processes related proteins identified by proteomic analysis in VLP incubated cells. Fig. S10. Hierarchical clustering tree of enriched pathways. Fig. S11. Comparison of transcriptome and proteome of VLP incubated cells. Fig. S12. KR-mutation increases cytokines in VLP incubated cells. Fig. S13. Immune cell populations predicted from transcriptome data
Genes (28): ALOX5AP ATP1B4 BST2 CNR2 DDX60 DTX3L H4C13 IFI44 IFI44L IFIT1 IFIT2 IFIT3 IFITM1 IFITM2 IFITM3 IL7R IRF9 LCK OAS1 OASL PDGFB RIGI S100B SAMD9 SAMD9L SIGLEC5 SLC32A1 TEX13B

Column: 13073_2023_1208_MOESM2_ESM.xlsx-Table_S2-Unnamed_7
Caption: As described previously [13], nasopharyngeal swab samples were collected (during March to August **2**)  Additional file 2: Table S1. Demorgraphic and clinical information of all samples. Table S2. All significant DE genes (KR-patients versus Healthy). Table S3. All significant DE genes (RG-patients versus Healthy). Table S4. All DE genes (KR-patients versus RG-patients ). Table S5. Transcriptome Pathways enrichment (biological processes). Table S6. Significant DE genes KR-VLP versus control. Table S7. Significant DE genes D614G-VLP versus control. Table S8. Significant DE genes D614G-KR-VLP versus control. Table S9. Significant DE genes WT-VLP versus control. Table S10. Pathways enrichment (biological processes). Table S11. All DE proteins in KR, D614G-KR, and D614G versus WT. Table S12. Proteome Pathways enrichment (biological processes)
Genes (1906): AADACL4 AANAT ABCA1 ABCC12 ABCC8 ABCG2 ABCG4 ABCG8 ABLIM3 ACAN ACER1 ACKR1 ACOD1 ACOT12 ACSL1 ACSM2B ACSM5 ACTC1 ACTL8 ACTN2 ACTN3 ADAD1 ADAM18 ADAM23 ADAM29 ADAM33 ADAMDEC1 ADAMTS18 ADAMTS2 ADAMTS5 ADAMTSL2 ADCY8 ADCYAP1R1 ADD2 ADGRA1 ADGRB1 ADGRD2 ADGRE1 ADGRG3 ADGRG4 ADGRL2 ADGRL4 ADM ADORA1 ADORA2A ADORA3 ADRA1A ADRA1B ADRA1D ADRA2A ADRA2C ADRB3 AEBP1 AFF2 AFF3 AFM AFP AGTR1 AGXT AHSP AICDA AIF1 AIM2 AIPL1 AK5 AKAIN1 AKR1D1 ALAS2 ALDH1A2 ALLC ALOX12B ALOX15B ALOX5AP ALOXE3 ALPK2 AMBN AMER3 AMHR2 AMPH AMTN AMY1B ANGPT4 ANK1 ANKRD30A ANKRD33 ANKRD33B ANKRD34B ANKRD55 ANKRD60 ANLN ANTXRL ANXA13 APLN APOA2 APOBEC1 APOBR APOC1 APOC4 APOH AQP9 AREG ARGFX ARHGAP15 ARHGAP36 ARHGDIG ARHGEF15 ARID3C ARL11 ARL5C ARMC12 ARPP21 ARSF ASB10 ASB15 ASB17 ASB18 ASGR1 ASIC4 ASPA ASPM ASTN1 ASZ1 ATCAY ATP1A2 ATP1A4 ATP1B2 ATP1B4 ATP2B2 ATP4A ATP6V1B2 AURKB AVPR1B B3GNT8 B4GALNT1 BACH2 BANF2 BCAT1 BCHE BCL2A1 BEND2 BEND4 BIRC5 BLK BMP10 BMP15 BMP5 BNIP5 BOD1L2 BPIFA3 BPIFB6 BPIFC BPY2 BRDT BRINP1 BRINP3 BSPH1 BST1 BSX BTBD19 BTK BTLA BUB1 C10orf71 C10orf90 C12orf42 C18orf63 C19orf38 C19orf81 C1QB C1QL1 C1QTNF2 C1QTNF7 C1orf162 C1orf185 C1orf232 C1orf94 C22orf42 C2orf78 C2orf80 C3AR1 C5orf46 C5orf47 C5orf58 C7 C7orf33 C8A C8B C9orf153 C9orf57 CA4 CA6 CA7 CABP1 CABP5 CACNA1E CACNA1G CACNA1H CACNA1I CACNA1S CACNG2 CACNG3 CACNG5 CACNG7 CADM3 CALCA CALCB CALCR CALHM3 CALHM4 CALHM5 CAMK1G CAMK2A CAMK2B CAMK2N1 CAMP CAPN11 CAPN6 CARD16 CARD18 CASP1 CASP12 CASP14 CASP5 CASQ2 CASR CATSPER1 CATSPER4 CAV1 CBLIF CBLN2 CCDC141 CCDC172 CCDC42 CCDC63 CCDC83 CCER1 CCL19 CCL2 CCL20 CCL21 CCL3 CCL4 CCL4L2 CCL7 CCM2L CCN4 CCN5 CCNP CCR1 CCR3 CCR4 CCRL2 CD14 CD163 CD163L1 CD177 CD180 CD207 CD22 CD28 CD300A CD300E CD300LB CD300LD CD300LG CD33 CD44 CD48 CD53 CD58 CD5L CD68 CD79B CD83 CD93 CDA CDC42EP3 CDC45 CDC6 CDCA2 CDH10 CDH16 CDH18 CDH19 CDH4 CDH5 CDH6 CDH9 CDO1 CEACAM18 CEACAM20 CEACAM3 CEBPE CELA3A CELF4 CELF5 CENPE CENPI CENPU CES1 CES5A CFAP97D1 CFHR4 CFHR5 CGA CH25H CHD5 CHIA CHIT1 CHRD CHRDL1 CHRDL2 CHRNA1 CHRNA2 CHRNA4 CHRNA5 CHRNB3 CHST1 CHST15 CIDEA CIDEC CILP2 CIMAP1D CIMIP4 CKAP2L CLCA1 CLCA4 CLCN1 CLDN11 CLDN23 CLDN6 CLEC12A CLEC12B CLEC1B CLEC2A CLEC2B CLEC2L CLEC3A CLEC4A CLEC4D CLEC4E CLEC4M CLEC5A CLEC6A CLEC9A CLPSL1 CLRN1 CLRN2 CLSPN CLVS2 CMKLR2 CNGB1 CNKSR2 CNR1 CNR2 CNTN6 CNTNAP4 COL13A1 COL14A1 COL15A1 COL17A1 COL19A1 COL1A1 COL1A2 COL20A1 COL22A1 COL26A1 COL27A1 COL2A1 COL3A1 COL4A1 COL4A2 COL5A3 COL6A3 COL6A5 COL9A1 COLEC12 COX4I2 COX7B2 COXFA4L3 CPA2 CPA5 CPB1 CPB2 CPED1 CPLX1 CPLX4 CPN1 CPNE5 CPNE9 CPS1 CPT1C CR1 CR2 CREB3L3 CREB5 CREG2 CRISPLD2 CRTAC1 CRX CRYBA4 CRYBB1 CRYGN CSAG2 CSAG3 CSF1 CSF2RB CSF3R CSGALNACT1 CSGALNACT2 CSN3 CSNK1A1L CSNK2A2IP CST1 CST11 CST4 CST7 CT45A2 CT45A5 CT45A6 CTCFL CTLA4 CTNNA2 CTNND2 CTSE CTXN3 CUX2 CXCL11 CXCL2 CXCL3 CXCL5 CXCL8 CXCR1 CXCR2 CXCR4 CXorf66 CYBB CYLC2 CYP1A1 CYP26A1 CYP2A6 CYP4F2 CYP4F22 CYP4F8 CYP7A1 CYTIP CYTL1 CYYR1 DAAM2 DAND5 DAOA DAZL DBX2 DCC DCDC2C DCLK3 DCN DCSTAMP DCX DDIAS DDX60L DEFA1 DEFB103B DEFB119 DEFB124 DEFB130A DEFB131A DENND5A DEPDC1 DEPDC1B DGAT2 DGKK DHFR DHRS7C DIPK1C DIPK2B DISP3 DLC1 DLGAP3 DLGAP5 DLL3 DLL4 DLX2 DMRT1 DMRTC2 DNAH17 DNAH8 DNAJC5G DNASE2B DNMT3L DNTT DOC2A DOCK11 DOCK2 DOCK4 DOK3 DOK5 DPEP1 DPPA2 DPPA3 DPPA4 DPT DPYS DRC11L DRD3 DRGX DRP2 DSC1 DSC2 DSG3 DSG4 DTX1 DUSP26 DUX4 DYSF E2F3 EBF1 EBI3 ECE2 ECSCR EDA2R EDN1 EDN3 EDNRB EFNA2 EGFLAM EGR2 EIF4E1B ELANE ELAVL2 ELFN1 ELFN2 ELOVL3 ELSPBP1 EMCN EPHA8 EPYC EQTN EREG ERG ERICH4 ERVV-2 ESCO2 ESPNL ETNPPL ETV5 EVI2A EVI2B EXD1 EXO1 F10 F13B F2 F7 F9 FABP1 FABP4 FADS6 FAM111B FAM133A FAM162B FAM163A FAM163B FAM170A FAM170B FAM180A FAM181A FAM240A FAM53A FAM9B FAM9C FAP FBN3 FBXO40 FBXO47 FCER1A FCER1G FCER2 FCGR3A FCGR3B FCMR FCRL1 FCRL2 FCRL3 FCRL5 FCRLA FDCSP FERMT3 FETUB FFAR1 FFAR4 FGF10 FGF23 FGF3 FGF6 FGFBP1 FGR FHL5 FIBCD1 FIGLA FIGNL2 FKBP5 FLG2 FLI1 FLNA FLRT2 FLT1 FLT4 FNDC7 FOLR3 FOXB1 FOXI3 FPR1 FPR2 FRMD7 FRMPD1 FUT7 FXYD4 FYB1 FZD9 G0S2 G6PC1 GAB2 GAB4 GABBR2 GABRA1 GABRA2 GABRA4 GABRA5 GABRB1 GABRG2 GABRG3 GABRQ GABRR2 GABRR3 GAD2 GADD45B GADL1 GAGE1 GAGE12B GAGE12C GAGE12D GAGE12E GAGE12H GAL GALNT17 GALNT9 GALNTL5 GALR1 GAPT GATA4 GBX1 GC GCK GCKR GCM1 GDF3 GFPT2 GFRA2 GFRA3 GGT5 GGTLC1 GHRHR GHSR GIMAP4 GIMD1 GIPC3 GJA10 GJA5 GJC1 GK GLDC GLI1 GLIS1 GLP1R GLP2R GLRA3 GLT1D1 GLYAT GLYATL1B GMFG GNAT1 GNG2 GOLGA6L1 GOLGA6L22 GOLGA8F GOLGA8G GP2 GPA33 GPC5 GPC6 GPHB5 GPR12 GPR139 GPR141 GPR142 GPR15 GPR15LG GPR25 GPR26 GPR27 GPR4 GPR65 GPR78 GPR84 GPX6 GRAMD1A GREM2 GRIA1 GRID1 GRIK3 GRIK4 GRIK5 GRIN2A GRIN2B GRM1 GRPR GRXCR1 GSDMA GSG1L GSG1L2 GSTA1 GSTA2 GTF2A1L GTSE1 GTSF1 GUCA1C GZMK H1-6 H1-8 H2BC17 HAL HAO1 HAPLN1 HAPLN2 HAPLN4 HAVCR1 HBA1 HBA2 HBB HBD HBEGF HBG1 HBM HBZ HCAR3 HCK HCRTR2 HEMGN HEPACAM HES5 HFM1 HHLA1 HIF1A HJURP HK3 HKDC1 HLA-DQB2 HLX HMGCLL1 HMHB1 HMOX1 HMX1 HNF4A HORMAD2 HOXA10 HOXA3 HOXA4 HOXA9 HOXB6 HOXB7 HOXC4 HOXC9 HOXD3 HP HPCAL1 HPCAL4 HPN HRG HRH2 HRH3 HRH4 HS3ST3A1 HS3ST3B1 HS6ST3 HSD11B1 HSD17B13 HSD3B1 HSD3B2 HSFY1 HSPA12B HSPA6 HSPB2 HTN1 HTN3 HTR1A HTR1E HTR2A HTR3D HTR5A HTRA3 ICAM1 ICAM4 IER3 IFI30 IFITM1 IFITM2 IFITM3 IFNE IGDCC3 IGDCC4 IGF2 IGF2BP1 IGFBPL1 IGFL1 IGFN1 IGLL1 IGLON5 IL10 IL10RA IL12B IL13RA2 IL17C IL18R1 IL18RAP IL1A IL1B IL1R1 IL1R2 IL1RN IL2 IL20 IL21 IL22RA2 IL27 IL2RA IL2RG IL33R IL36A IL36B IL36G IL36RN IL38 IL6 IL7R ILDR2 INHBA INHBE INS-IGF2 INSC INSRR INSYN2B IQCF1 IRAK2 IRAK3 IRGC IRX4 ISX ITGA2B ITGA5 ITGA7 ITGA8 ITGAD ITGAM ITGAX ITGB3 ITIH1 ITLN1 ITLN2 ITPRIP IVNS1ABP IZUMO2 KANK4 KASH5 KCNA1 KCNA2 KCNA4 KCNA7 KCNC2 KCNG2 KCNG4 KCNH5 KCNH7 KCNJ15 KCNJ3 KCNJ6 KCNJ8 KCNK10 KCNK3 KCNK9 KCNN1 KCNN2 KCNQ2 KCNQ5 KCNS1 KCNT1 KCNU1 KCTD19 KIAA1210 KIAA1755 KIF14 KIF18B KIF25 KIF26A KLF1 KLF17 KLHDC8A KLHL1 KLHL38 KLHL40 KLK1 KLK13 KLK14 KLK15 KLK2 KLK3 KLK5 KLK6 KLK7 KLK8 KLK9 KLRD1 KLRF2 KMO KRT14 KRT16 KRT24 KRT27 KRT3 KRT33B KRT34 KRT36 KRT72 KRT73 KRT77 KRT79 KRT83 KRT85 KRT9 KRTAP10-4 KRTAP3-2 L1TD1 LACTBL1 LAIR1 LAMC3 LAMP5 LAPTM5 LAT2 LBHD2 LBP LCE3D LCE3E LCE5A LCN10 LCP1 LCP2 LECT2 LEP LGI2 LGI3 LHFPL4 LHX1 LHX3 LHX8 LHX9 LILRA2 LILRA5 LILRA6 LIM2 LIN28B LIN7A LIPC LIPF LIPK LIPM LIPN LIX1 LMNB1 LMX1A LMX1B LOC112267968 LOC400499 LPAR4 LPCAT1 LPL LRFN2 LRFN5 LRRC15 LRRC25 LRRC32 LRRC38 LRRC3C LRRC52 LRRC55 LRRC70 LRRC72 LRRTM1 LRTM3 LSMEM1 LTF LUM LVRN LY6H LY86 LYPD4 LYPD8 LZTS1 MAEL MAFA MAFB MAG MAGEA2B MAGEB10 MAGEC3 MAP4K4 MAPK4 MARCHF11 MARCO MAS1 MASP1 MC2R MCEMP1 MCF2 MCM10 MCTP1 MDGA2 MEFV MEIKIN MEIOSIN MEOX2 MFAP5 MGAM2 MGARP MGAT5B MIMS1 MKI67 MLC1 MMD2 MME MMP19 MMP2 MMP20 MMP26 MMP27 MMP8 MMP9 MMRN1 MN1 MOGAT1 MORC1 MOXD1 MPO MPP1 MRC1 MRGPRE MRGPRF MRO MROH2A MROH2B MROH5 MS4A1 MS4A18 MS4A3 MSH4 MT-ATP6 MT-ATP8 MT-ND6 MT4 MUC17 MUC19 MUC2 MUC21 MUC22 MUC3A MUC7 MXD1 MYADML2 MYBL2 MYBPC2 MYBPH MYCN MYH13 MYH8 MYL4 MYLK2 MYO18B MYO7B MYOC MYOCOS MYOM3 MYOZ3 MYPN MYT1 NABP1 NALCN NAMPT NBPF4 NBPF6 NCAM2 NCAN NCAPH NCF1 NCF2 NCR1 NCR2 NDST4 NEDD9 NEFM NEIL3 NES NETO1 NETO2 NFAM1 NFE2 NFIL3 NFILZ NFKB2 NFKBIA NGF NID1 NINJ1 NIPAL4 NKAIN1 NKX1-1 NKX2-6 NKX6-1 NLRC4 NLRP10 NLRP12 NLRP13 NLRP3 NLRP4 NLRP5 NLRP6 NLRP7 NLRP8 NME8 NMUR2 NNMT NOSTRIN NOTO NOTUM NOVA2 NOX3 NPBWR1 NPC1L1 NPHS1 NPL NPR1 NPTX1 NPY1R NR1H4 NR1I3 NR5A1 NRG3 NRK NRN1 NRXN2 NSG2 NT5DC4 NTM NTNG1 NTNG2 NTRK3 NTSR1 NXNL2 NXPE2 NXPH4 NYAP2 OC90 OCM2 ODAM ODAPH OLFM4 OLFML2B OLFML3 OLIG1 OLIG2 OLR1 ONECUT1 ONECUT2 ONECUT3 OOSP4B OPALIN OPCML OPN1LW OPN1MW OPN1MW2 OPN1MW3 OPN5 OPRD1 OPRK1 OPRPN OR10A3 OR10AC1 OR10H1 OR10H5 OR10P1 OR10Z1 OR11A1 OR11G2 OR13C2 OR13C3 OR13C5 OR13G1 OR1A1 OR1D2 OR1D4 OR1I1 OR2AT4 OR2B11 OR2B2 OR2B6 OR2C3 OR2L13 OR2L3 OR2L5 OR2M4 OR2Z1 OR3A1 OR3A3 OR4D1 OR4D2 OR4F5 OR4N2 OR51E1 OR51E2 OR52B2 OR52K1 OR52K2 OR56A1 OR56A3 OR56A4 OR56B4 OR5AU1 OR5B21 OR5P2 OR6B3 OR6C2 OR6F1 OR6N2 OR7D2 OR7D4 OR7G3 OR8D1 OR8G1 OR8G5 OR8S1 OR9A4 OR9I1 OR9Q2 ORM1 OSTN OTC OTOA OTOG OTOP1 OTOR OTP OVCH1 OXTR P2RX1 P2RX3 P2RX5 P2RY8 PADI2 PADI3 PADI6 PAG1 PAGE2 PAGE2B PAK5 PANX3 PATE1 PATE2 PATE3 PATE4 PAX1 PAX2 PAX5 PBK PCBP3 PCDH15 PCDH8 PCOLCE2 PCSK2 PDE2A PDE6H PDGFRB PDIA2 PDILT PDX1 PDYN PDZRN4 PEAK3 PEAR1 PGC PGLYRP3 PGR PHACTR1 PHACTR3 PHF19 PHF21B PHF24 PI15 PI3 PIF1 PIK3AP1 PIK3R5 PILRA PIWIL3 PKD2L1 PKNOX2 PLA2G2D PLA2G2E PLA2G4C PLA2G4D PLA2G5 PLA2G7 PLAC1 PLAT PLAU PLAUR PLCL1 PLD5 PLEK PLEKHO2 PLIN2 PLK4 PLP1 PLPP3 PLPP4 PLPPR5 PLSCR5 PLVAP PLXNA4 PLXNC1 PMP22 PNLIP PNLIPRP1 PNLIPRP2 PNLIPRP3 PNMA6A PNPLA1 PNPLA5 PODN POM121L2 POPDC1 POSTN POTEB POTEB2 POTEB3 POTED POTEM POU1F1 POU3F2 POU6F2 PPBP PPDPFL PPEF2 PPFIA4 PPIAL4F PPIAL4H PPP1R14A PPP1R3A PPP2R2C PRAMEF12 PRAMEF20 PRAMEF5 PRB3 PRDM12 PRDM14 PRDM16 PRDM9 PREX2 PRG2 PRIMA1 PRKAG3 PRKCB PRKCG PRLHR PROKR2 PRR16 PRR20C PRR9 PRRT4 PRSS1 PRSS2 PRSS57 PRSS58 PRTN3 PRY PSG1 PSG11 PSG2 PSG6 PSG7 PSKH2 PSMB11 PSTPIP2 PTCHD4 PTCRA PTGDS PTGIS PTH1R PTPN5 PTPRN PTPRO PTX3 PURG PYGM PYY QPCT QRFPR R3HDML RAB32 RAB39B RAB3C RAB3IL1 RAB8B RAC2 RADIL RAMP3 RASGRP2 RASGRP4 RASSF2 RBFOX1 RBFOX3 RBM46 RBPJL RCVRN RD3L RELN RENBP RERGL RETN RFPL2 RFX4 RFX6 RFX8 RGR RGS7 RGS8 RGSL1 RHAG RHEX RHO RHOG RHOH RHOJ RIMS4 RIPOR2 RIT2 RNASE1 RNASE11 RNASE2 RNASE3 RNASE7 RNF175 ROBO4 ROR2 ROS1 RPH3A RPL3L RPRML RPS4Y2 RS1 RSPO1 RSPO2 RSPO3 RTBDN RTL1 RTP5 RXFP2 RXRG S100A12 S100A7 S100A7A S100A8 S100A9 S1PR1 SAG SALL1 SAMD7 SAMSN1 SBK3 SCG5 SCGB3A2 SCGN SCN10A SCN1A SCN1B SCN2A SCN3A SCN4A SCN5A SCRT2 SDCBP SDR9C7 SEC14L3 SELL SEMA5B SEMA6B SEMG1 SEPTIN14 SERPINA1 SERPINA11 SERPINA12 SERPINA2 SERPINA3 SERPINA5 SERPINA9 SERPINB12 SERPINB9 SERPINE1 SERPINE2 SEZ6L SFRP2 SGCA SGCG SGCZ SGIP1 SGTB SH2D1A SH2D4B SHANK1 SHE SHISA3 SHISAL1 SHISAL2A SHOC1 SHOX SHOX2 SIGLEC10 SIGLEC12 SIGLEC14 SIGLEC5 SIGLEC7 SIGLEC9 SIGLECL1 SIM1 SIM2 SIRPA SIRPB1 SIRPB2 SIRPD SKA3 SKAP2 SKOR2 SLA SLAMF7 SLAMF9 SLC10A2 SLC11A1 SLC12A1 SLC12A3 SLC13A1 SLC13A5 SLC16A10 SLC16A11 SLC17A1 SLC17A2 SLC17A3 SLC17A7 SLC17A8 SLC18A1 SLC19A3 SLC1A3 SLC1A6 SLC1A7 SLC22A12 SLC22A13 SLC22A14 SLC22A2 SLC22A3 SLC22A31 SLC22A6 SLC22A8 SLC23A3 SLC27A6 SLC2A14 SLC2A3 SLC2A5 SLC2A7 SLC30A2 SLC30A3 SLC36A2 SLC38A3 SLC39A2 SLC43A3 SLC4A1 SLC5A4 SLC5A7 SLC6A1 SLC6A11 SLC6A17 SLC6A2 SLC6A3 SLC6A5 SLC6A7 SLC7A10 SLC7A13 SLC8A2 SLC8A3 SLCO1C1 SLCO4A1 SLCO5A1 SLIT3 SLITRK3 SMCO1 SMIM17 SMIM21 SMIM23 SMYD1 SNAI1 SNCB SNX10 SNX20 SNX31 SOD2 SOD3 SOHLH2 SORCS1 SORCS3 SOX18 SP7 SPAAR SPACA3 SPAM1 SPANXN1 SPARC SPATA16 SPATA3 SPATA31C1 SPATA31D3 SPATA31D4 SPATA31F3 SPATC1 SPEM3 SPI1 SPINK1 SPINK14 SPINK2 SPINK8 SPMAP2L SPMIP5 SPMIP7 SPO11 SPP1 SPP2 SPRR1B SPRR2A SPRR2B SPRR2D SPRR2E SPRR2F SPRR2G SPTA1 SRGN SRPX SRSF12 SSMEM1 SST SSTR3 SSX2B SSX4B ST6GALNAC3 ST8SIA2 STAC STARD8 STAT4 STC2 STK32A SUCNR1 SULT1B1 SULT1E1 SULT2A1 SUN3 SUN5 SYCN SYNDIG1 SYNDIG1L SYNGR4 SYT10 SYT16 SYT3 SYT6 TAAR2 TAFA3 TAFA4 TAFA5 TAGAP TAL1 TANK TAS1R2 TAS2R1 TAS2R40 TAS2R41 TAS2R42 TAS2R60 TASL TBC1D7 TBR1 TBX15 TBX20 TBX22 TBX3 TBX5 TBXAS1 TBXT TCAF2 TCF15 TCF21 TCL1A TDRD10 TDRD15 TDRD9 TECRL TECTB TEKTL1 TENM1 TENM2 TERT TESPA1 TEX101 TEX13D TEX28 TFAP2B TFAP2D TFEC TG TGM5 TGM6 THBD THPO TIMD4 TINAG TKTL1 TLE7 TLL2 TLR10 TLR2 TLR4 TLR8 TM4SF4 TM4SF5 TM6SF2 TMCC3 TMEM114 TMEM121B TMEM132C TMEM132D TMEM132E TMEM145 TMEM150B TMEM151A TMEM196 TMEM202 TMEM215 TMEM236 TMEM239 TMEM255B TMEM273 TMEM275 TMEM31 TMEM45A TMEM52B TMEM82 TMIGD1 TMIGD3 TMPRSS11B TMPRSS15 TMT1B TNF TNFAIP3 TNFAIP6 TNFRSF13B TNFRSF1B TNFRSF8 TNFSF14 TNFSF15 TNFSF8 TNIP1 TNN TNNC1 TNP2 TNR TOMM40L TOP2A TOPAZ1 TP53TG3B TPBGL TPD52L3 TPH2 TPRX1 TPX2 TRAF1 TRAPPC3L TRARG1 TRAT1 TRDN TREM1 TREML2 TREML4 TRIB1 TRIM10 TRIM43B TRIM49C TRIM54 TRIM58 TRIM60 TRIM63 TRIM67 TRIM71 TRIM72 TRIML2 TROAP TRPA1 TRPC3 TRPC4 TRPC7 TRPM2 TRPM8 TSKS TSPEAR TTBK1 TTLL8 TTR TWIST1 TWIST2 TXK TXNDC2 TYROBP TYRP1 UBE2C UBE2U UCMA UCN2 UCN3 UGT2B4 UGT3A1 ULBP1 UNC13A UNC5A UNC80 UPB1 UPK1A UPK3A UPP1 USP17L10 USP29 VAT1L VCAN VNN1 VNN2 VSIG4 VSTM2A VSTM2B VSTM4 VSX1 VSX2 WFDC12 WFDC5 WFDC9 WNT16 WNT2 WNT7A WNT8A WNT9B WSCD1 WT1 XKR3 XKR5 XKR7 XPNPEP2 ZBTB8B ZCCHC12 ZDHHC19 ZDHHC22 ZEB1 ZEB2 ZFP42 ZG16 ZIC1 ZIC2 ZNF267 ZNF423 ZNF438 ZNF492 ZNF521 ZNF536 ZNF560 ZNF679 ZNF695 ZNF723 ZNF728 ZNF729 ZNF80 ZNF804A ZNF98 ZNF99 ZP4 ZPBP2 ZPLD1 ZSCAN10 ZSWIM2

Column: 13073_2023_1208_MOESM2_ESM.xlsx-Table_S3-Unnamed_7
Genes (345): ACSM2A ACSM2B ACSM4 ADAM7 ADAMDEC1 ADGRG7 AGXT2 AICDA AIF1L AIM2 ALOX5AP APOA2 AQP8 AREG ARHGDIG ATP6V1G3 AURKB BCL2A1 BLK BPIFB4 BPY2 BTLA C12orf42 C1QL2 C1QTNF7 C3AR1 C5orf58 CACNA1H CAMK1G CAMK2N1 CAMP CCDC194 CCL7 CCM2L CCN4 CD163 CD22 CD300H CD5L CD79A CD79B CENPU CEP55 CFC1 CFC1B CHAC1 CHIT1 CLCA1 CLCNKB CLEC12B CLEC1B CLEC4D CLEC4E CLEC5A CLEC9A CLPSL1 CNFN CNR2 COL19A1 COL1A2 COL3A1 CPB2 CR2 CRISP1 CRNN CST1 CST4 CT45A5 CT45A6 CXCL11 CXCL5 CYTIP DEFA1 DEFA3 DEFB103B DHFR DMBX1 DNMT3L DTX1 EBF2 ECM1 EDN1 ENAM ESAM ESPL1 FAM25A FAM25C FAM25G FCER1G FCER2 FCRL1 FCRL2 FCRL3 FCRL4 FCRL5 FCRLA FDCSP FETUB FFAR3 FLG FLG2 FOLR3 FXYD1 FZD9 GABRA6 GFRAL GFY GHSR GML GNG2 GOLGA6L2 GPR42 GPR83 GPR84 GPX6 GRP GTSE1 HBA1 HBA2 HBB HBG1 HES5 HFM1 HOXA3 HSPB8 HTN1 HTN3 HTR2C IFI44L IFIT1 IGLL5 IL17C IL18R1 IL18RAP IL1A IL1R2 IL22RA2 IL36A IL36G IL36RN IL38 IL40 INHBA IRS4 IRX1 ISG15 ITLN1 KCNA1 KCNG2 KCNJ16 KDR KIF18B KIF1A KLHL4 KLK12 KPRP KRT14 KRT16 KRT74 KRT79 KRTAP13-2 KRTAP24-1 KRTAP26-1 KRTAP27-1 KRTAP3-2 LCE3D LCE3E LCN10 LHCGR LIPN LYZL2 MAGEA11 MARCOL MCEMP1 MELK MKI67 MLC1 MMP27 MMP8 MMP9 MT1H MT4 MTUS2 MYBL2 MYOG NCR1 NECAB1 NEFL NHLH2 NIBAN3 NLRP7 NNMT NOS1 NOX3 NPBWR1 NPS NR1I3 NRK NT5C1A NXPH2 OGDHL OR10G2 OR10H1 OR2B2 OR2B6 OR2G6 OR2L2 OR4D1 OR51E1 OR52K1 OR52K2 OR5V1 OR6N1 OR7D2 OR8G1 OSCAR OSTN P2RX5 P2RY8 PADI3 PAX5 PCDH10 PCDH8 PDE2A PDE3B PDIA2 PDYN PIF1 PIWIL1 PKLR PLA2G2D PLVAP PNMA6A POTEG POTEH PPBP PRB3 PRDM14 PRR16 PRSS27 PSG4 PTCHD3 PTCRA PTGDS R3HDML RBMY1A1 RBMY1B RBMY1D RBMY1E RBP3 RD3L RETN RNASE7 RNF175 RPRML RSAD2 S100A12 S100A7 S1PR1 SALL1 SALL3 SAMSN1 SCEL SEC14L3 SERPINA2 SERPINA3 SERPINA9 SERTM1 SFRP2 SHISAL2A SHISAL2B SIGLEC1 SIM2 SLC12A1 SLC22A2 SLC30A10 SLC8A2 SLCO5A1 SLITRK4 SMCP SMTNL1 SOX18 SPACA3 SPAG11B SPATA31D3 SPATC1 SPEM3 SPIB SPINK5 SPMIP7 SPRR1A SPRR1B SPRR2A SPRR2B SPRR2D SPRR2E SPRR2F SPRR2G SRSF12 SSTR3 ST6GALNAC3 STMN4 SULT6B1 SYNPO2L SYT13 TAAR2 TACR3 TARM1 TAS2R42 TAS2R9 TASL TCEAL7 TCL1A TDRD9 TEX15 TEX28 TGM7 TLR10 TM4SF20 TMEM156 TMEM179 TMEM275 TMEM31 TMPRSS11B TMPRSS11F TMPRSS6 TNFRSF13B TNFRSF13C TNFSF8 TNFSF9 TPSG1 TRIM43B TRIM63 TRIM72 TRPC7 TRPM8 TTLL2 UGT2B10 USP17L11 USP17L17 VSTM1 WFDC12 WFDC5 ZEB2 ZSWIM2

Column: 13073_2023_1208_MOESM2_ESM.xlsx-Table_S6-Unnamed_9
Genes (844): ABCA8 ABO ACER1 ACSM4 ACSM5 ACTBL2 ACVRL1 ACY3 ADAMTS16 ADAMTS8 ADARB2 ADCY2 ADCYAP1 ADGRF4 ADGRF5 ADGRG1 AFF2 AGBL2 AKR1C3 AKR1E2 ALDH1L1 ALOX12B ALOX5AP ALPG ALPP AMTN ANKRD1 ANKRD30A ANKRD30B ANO3 ANO9 ANOS1 ANXA1 APLNR APOBEC3A APOBEC3B APOBEC3G APOBEC3H APOD APOE APOL1 APOL6 AQP10 ARC ARHGAP23 ARHGEF35 ARHGEF5 ARL14 ARMCX1 ARSD ARSI ARSL ART3 ARX ASB9 ASPA ATP10A ATP1B4 AURKC AVPR1A AXL AZGP1 B3GALT5 BASP1 BCAN BHLHA15 BHLHE22 BNIP5 BRINP2 BSPH1 BST2 BTBD17 BTBD19 BTC BTG4 C10orf120 C19orf18 C1RL C1orf210 C2CD2 C3AR1 C5orf46 C6orf132 CA10 CACNG2 CACNG6 CAPN6 CARD11 CARD16 CASP4 CAVIN1 CAVIN2 CAVIN3 CCDC152 CCDC169 CCDC169-SOHLH2 CCK CCKAR CCKBR CCL2 CCL20 CCL4 CCL7 CCL8 CCN2 CCN3 CCNA1 CCR4 CD24 CD300C CD300E CD300LB CD300LD CD44 CD69 CD79A CD79B CDC42BPG CDC42EP5 CDC50B CDCP1 CDH11 CDH6 CDH7 CDH8 CDKN1A CDKN2B CDSN CEACAM20 CENPVL1 CENPVL2 CENPVL3 CFAP91 CFC1B CFI CGA CHP2 CHRNA6 CILP CIMIP7 CLCA2 CLCN4 CLDN1 CLDN3 CLDN7 CLEC2L CLNK CLU CMPK2 CNKSR2 CNN1 CNR2 CNTN4 CNTN5 CNTNAP2 COL12A1 COL21A1 COL22A1 COL2A1 COL3A1 COL5A3 CPA4 CPA5 CPQ CPXM1 CRABP1 CRB3 CSH2 CSRP1 CTAGE15 CTAGE4 CTAGE6 CTAGE8 CTAGE9 CTNND2 CTSZ CUZD1 CX3CL1 CXCL10 CXCL11 CXCL8 CYBA CYP11A1 CYP4F11 CYP4F3 CYP7B1 CYSLTR2 DACT2 DCC DCDC2 DDI1 DDX60 DDX60L DES DHRS2 DMP1 DMRT1 DMRT2 DMRTA1 DNAH17 DNAI2 DNER DPP10 DPY19L2 DPYD DRAXIN DSEL DTX3L DTX4 DUSP6 DUX4 DUXA ECE2 ECHDC3 EDA2R EDIL3 EGR1 ELSPBP1 ENAM EPCAM EPM2AIP1 EPPK1 EPYC ERAP2 ERBB4 ERVV-1 ERVV-2 ESRP1 ESRP2 ETV5 ETV7 EXOC3L2 FADS6 FAM111A FAM111B FAM162B FAM216B FAM221A FAM9C FANCF FAP FBXL7 FBXO39 FBXO47 FCGR1A FCRLA FEZF1 FGF1 FGF13 FLG FLG2 FLRT2 FOLR1 FRG2 FRG2B FRMPD2 GABRB2 GABRE GABRQ GADD45B GADD45G GADL1 GAGE12D GALR1 GBGT1 GDF15 GFRA2 GJB1 GLP2R GLYATL1 GLYATL1B GLYATL2 GOLT1A GPNMB GPR132 GPR15LG GPR173 GPR174 GPR50 GPRC5A GPX6 GRAMD2B GRB7 GREM1 GRIA3 GRIN2A GRM8 GSAP GSDMD GSTT2 GSTT2B GUCY1A2 GZMB H1-1 H2AC1 H2AC8 H2BC1 H2BC10 H2BC14 H2BC8 H3C11 H3C4 H3C8 H3Y1 H4C13 H4C6 HAPLN4 HCRTR2 HLA-DPB1 HLA-DRA HLA-DRB5 HMGCS1 HMSD HMX3 HNF1B HNMT HORMAD2 HRCT1 HRH1 HRNR HSD17B3 HSPA2 HSPB8 IER3 IFI16 IFI35 IFI44 IFI44L IFI6 IFIH1 IFIT1 IFIT2 IFIT3 IFITM1 IFITM2 IFITM3 IGF2 IGFN1 IL11 IL20RA IL31RA IL32 IL7R INHBA INPP5D IQCN IRF4 IRF5 IRF6 IRF7 IRF9 IRS2 ISG15 ITGAX KCNA4 KCNK10 KCNK3 KCNK6 KCNN4 KCTD14 KCTD8 KDF1 KHDRBS2 KIAA0319 KIAA1210 KL KLF8 KLHDC7A KLHDC7B KLHDC9 KLHL4 KLHL40 KLK6 KRT15 KRT17 KRT19 KRT6A KRT75 KRT8 KRT80 KRTAP19-5 KRTAP21-2 KRTAP3-2 KRTAP5-1 KRTAP5-2 LAD1 LAMB3 LAMC2 LCE1E LCK LCN2 LCP1 LEFTY2 LGALS1 LGALS3BP LGALS7 LHFPL1 LHFPL4 LILRA5 LILRB2 LINGO2 LIPH LOC100533997 LPA LPAR5 LRATD1 LRG1 LRRC15 LRRC31 LRRC38 LRRC4C LUM LUZP2 LYPD5 MAFB MAGEB17 MAGEH1 MAL2 MAP1LC3C MAP2 MAPK13 MARCHF4 MARCO MARVELD2 MC4R MCHR1 MCTP2 MEOX2 MEP1A MFAP2 MFAP5 MIA MLH1 MLKL MMP10 MMP12 MMP13 MMP20 MUC12 MUC16 MUC19 MUC22 MUC5AC MX1 MX2 MXRA5 MYD88 MYH7 MYL10 MYMX MYO16 MYO7A MYOG MYOM3 MYOZ2 NALCN NALF1 NCKAP1L NECTIN4 NEFH NETO1 NEURL3 NEUROD4 NGFR NHLH2 NHLRC1 NLGN4X NLRP11 NLRP12 NLRP13 NLRP4 NLRP5 NLRP7 NLRP8 NLRP9 NMRK2 NMUR2 NNMT NPBWR1 NPR1 NPR2 NPY NPY4R NR1H4 NR2E1 NRG1 NRG3 NRK NTM NTRK3 NWD2 NXPH2 OAS1 OAS2 OAS3 OASL OCIAD2 ONECUT3 OOSP4B OPN1LW OPN1MW OPN1MW2 OPN5 OR2A1 OR2A42 OR2A7 OR51E2 OSBPL7 OVOL1 P2RY6 P3H2 P4HTM PADI1 PADI3 PAEP PAK3 PAPLN PARP12 PARP14 PARP9 PCDHA12 PCDHA13 PCDHAC1 PCDHAC2 PCDHB11 PCDHB16 PCDHB2 PCDHB5 PCDHGA1 PCDHGA2 PCDHGA3 PCSK1 PDGFB PDGFD PDYN PEG10 PEG3 PENK PGR PHF11 PHLDA2 PHYHIP PIEZO2 PIGR PKP3 PLA1A PLA2G4D PLAAT2 PLEK2 PLP2 PLPP2 PNLIPRP2 PNMA8B POTEG POTEH POU2AF3 POU4F3 PPP1R3C PPP2R2B PRAMEF12 PRAMEF2 PROK1 PRR36 PRSS3 PSG4 PSG5 PSG9 PSORS1C1 PTCHD4 PTGER4 PTN PTPN6 PTPRH RAB17 RASSF10 RAX RBM24 RBP5 RBP7 RFPL1 RFPL4A RFPL4AL1 RFPL4B RGL3 RGS8 RHAG RHOD RIGI RINL RIOX1 ROS1 RPRM RSAD2 S100A14 S100A16 S100A3 S100A9 S100B S100Z SAMD9 SAMD9L SBK2 SBK3 SCIN SCNN1G SCRT2 SDR16C5 SDR42E1 SEC14L6 SELENOP SEMA5A SERPINA5 SERPINB10 SERPINB11 SERPINB2 SERPINB8 SERPINB9 SERPINE1 SERPINF2 SFN SGCA SH3TC1 SHFL SHISA9 SHROOM2 SHROOM4 SIGLEC14 SIGLEC5 SKOR2 SLAMF1 SLAMF7 SLC16A12 SLC16A5 SLC22A3 SLC22A6 SLC2A14 SLC2A3 SLC30A2 SLC32A1 SLC34A2 SLC35D2 SLC36A2 SLC45A1 SLC4A1 SLC6A3 SLC6A7 SLFN11 SLFN12 SLFN12L SLFN13 SLITRK4 SMCO1 SMPX SNX19 SOCS3 SOHLH2 SOST SOWAHB SOX11 SOX3 SP100 SP110 SP140 SP140L SP5 SPACA7 SPANXN3 SPANXN5 SPARC SPINK1 SPINT1 SPN SPRY4 SQOR ST14 STING1 STMN4 SULT1E1 SYT10 SYT11 SYT4 SYT5 SYT9 SYTL5 TAFA5 TASL TBX10 TBXT TCEAL6 TCEAL7 TCERG1L TCF15 TCIM TCN2 TDRD1 TEX13B TFPI2 TGFBI TGM3 THBS2 TIE1 TINAGL1 TKTL1 TLR3 TLR4 TLX1 TLX3 TMBIM1 TMEM244 TMEM26 TMEM273 TMEM40 TMEM61 TMEM82 TMSB4X TNC TNFRSF10A TNFRSF11B TNFRSF9 TNFSF10 TNFSF12 TNFSF15 TNN TRANK1 TREM1 TRIB2 TRIM22 TRIM34 TRIM40 TRIM43 TRIM43B TRIM48 TRIM49 TRIM49B TRIM49C TRIM49D1 TRIM5 TRIM55 TRIM56 TRIM61 TRIML1 TRIML2 TRPM8 TRPV2 TSBP1 TSPOAP1 TSTD1 TTC6 UBA7 UBASH3A ULBP1 UNC80 UNC93A UPK1A USP17L18 USP17L22 USP26 USP29 VAT1L VCX VN1R1 VWA5A VWA7 VWC2 WFDC2 WNT16 WNT6 WNT7B WNT8A WWC3 XAF1 YPEL4 ZFP82 ZFP92 ZIK1 ZIM2 ZNF134 ZNF135 ZNF154 ZNF20 ZNF208 ZNF229 ZNF253 ZNF256 ZNF257 ZNF280A ZNF285 ZNF329 ZNF331 ZNF334 ZNF347 ZNF415 ZNF416 ZNF417 ZNF418 ZNF43 ZNF439 ZNF486 ZNF491 ZNF525 ZNF528 ZNF530 ZNF534 ZNF541 ZNF544 ZNF547 ZNF549 ZNF550 ZNF558 ZNF560 ZNF578 ZNF582 ZNF600 ZNF606 ZNF610 ZNF625 ZNF667 ZNF671 ZNF677 ZNF682 ZNF69 ZNF701 ZNF705G ZNF718 ZNF723 ZNF726 ZNF730 ZNF737 ZNF772 ZNF773 ZNF776 ZNF80 ZNF808 ZNF813 ZNF836 ZNF85 ZNF878 ZNF880 ZNF90 ZNF91 ZNF93 ZPBP ZSCAN18 ZSCAN4
